Paper: PMC10054561
Source: Rummagene, which extracts columns of genes from supplementary tables. Genes are given as human symbols even where the study used another organism, and not in the table's order.

Column: ijms-24-05663.nxml--Protein_Name
Caption: that these collinear gene pairs are relatively conservative in the evolution of bovine species (**Table 2**)  Homology analysis of FGF gene between Bos taurus and other bovine subfamily speciesFGF1FGF2FGF3FGF4FGF5FGF6FGF7FGF8FGF9FGF10FGF11FGF12FGF13FGF14FGF16FGF17FGF18FGF19FGF20FGF21FGF22FGF23
Genes (22): FGF1, FGF10, FGF11, FGF12, FGF13, FGF14, FGF16, FGF17, FGF18, FGF19, FGF2, FGF20, FGF21, FGF22, FGF23, FGF3, FGF4, FGF5, FGF6, FGF7, FGF8, FGF9
